Paper: PMC11942532
Gene lists read by software from the paper's tables and supplementary files (Rummagene). Names were converted to human gene symbols, whatever the organism studied; row order is not kept.

Column: ijms-26-02443.nxml-Table_2-Gene; ijms-26-02443.nxml-Table_2-ENSG; ijms-26-02443.nxml-Table_2-Accession_Number_HGNC_ID
Genes (10): NEURL1 CALCRL DCAKD WBP2 NBEAL1 EFEMP1 KLHL24 GJC1 ICA1L NMT1

Column: ijms-26-02443.nxml-Table_3-Gene; ijms-26-02443.nxml-Table_3-ENSG; ijms-26-02443.nxml-Table_3-Accession_Number_HGNC_ID
Genes (10): LACTB GRN DDX54 KLF16 CPSF3 TBX6 PPP4C SHARPIN ICA1L BLNK
